Paper: PMC11223884
Source: Rummagene, which extracts columns of genes from supplementary tables. Genes are given as human symbols even where the study used another organism, and not in the table's order.

Column: gkae388_supplemental_file.pdf-11-ATG16L1
Genes (5): INAVA RASSF1 IL10 PLCG2 DEFA5

Column: gkae388_supplemental_file.pdf-11-ICAM1
Genes (5): PTPN22 MUC19 SLC11A1 CUL2 CARD9

Column: gkae388_supplemental_file.pdf-11-TNF
Genes (5): PTGS2 ITGB8 SLAMF8 IL18RAP SFRP1

Column: gkae388_supplemental_file.pdf-11-SFRP2
Genes (5): VNN1 TGFB1 APC TNFSF15 IL23R

Column: gkae388_supplemental_file.pdf-11-APC2
Genes (5): NOD2 IRGM IL6 ITGAL ITGA4
